Paper: PMC9512016
Source: Rummagene, which extracts columns of genes from supplementary tables. Genes are given as human symbols even where the study used another organism, and not in the table's order.

Column: main.nxml--Patient
Caption: **Table 4**  Overview of the Identified Variants in the HTx Cohort1c.80514delADSPJUPc.872 C>Tc.1997A>GLDB3c.2893G>Ac.1961A>CLMNAMYBPC3MYH7MYPNc.1073C>TNEXNPRDM16PRKAG2RBM20TTN22-2930LAMP233p.Asp610Asnc.411_412delinsTA
Genes (13): DSP JUP LAMP2 LDB3 LMNA MYBPC3 MYH7 MYPN NEXN PRDM16 PRKAG2 RBM20 TTN
